Paper: PMC5139010
Source: Rummagene, which extracts columns of genes from supplementary tables. Genes are given as human symbols even where the study used another organism, and not in the table's order.

Column: 12864_2016_Article_3345.nxml--Gene_name
Caption: 18,779 genes for analysis in edgeR. Comparison of the TRPM2 genotypes (AA [n = **3**)  Transcriptome-wide differentially expressed genes identified by cuffdiff analysisCSTADQAADAMDEC1PDLIM1CEBPESIRPGEMR3C1orf186SUSD2CSMD1CCR3GZMHTRIP11SPATS2LCD163MGST1OAS2MX1DDX58TTLL3SAMD9SIGLEC1CLEC4ES100A9NCR1MMP-1FGFR1TPPP3PNPZNF577BAZ2BS100A12MMP8S100A8HERC6SEPP1IFIH1OASLIFIT4SPARCSAMD9LOAS3IF16HERC5ISG15BTN3A1CYP4FMYLPFIFIT5MYBPC2HBBTNNT3TNNC2
Genes (50): ISG15, MGST1, SAMD9L, OAS3, BAZ2B, CLEC4E, TRIP11, ADGRE3, CYP4F3, MYBPC2, GZMH, SIGLEC1, CCR3, PNP, TNNC2, ADAMDEC1, IFIT5, TTLL3, TPPP3, S100A9, OAS2, TNNT3, OASL, CEBPE, HBB, CD163, SPARC, SPATS2L, HERC6, NCR1, SELENOP, RIGI, CSTA, SIRPG, S100A8, MMP8, SAMD9, ZNF577, FGFR1, PDLIM1, S100A12, SUSD2, IFIH1, BTN3A1, HERC5, MX1, CSMD1, IFIT3, MYL11, RHEX
